Paper: PMC10102374
Source: Rummagene, which extracts columns of genes from supplementary tables. Genes are given as human symbols even where the study used another organism, and not in the table's order.

Column: Datasheet1.xlsx-cell_lines-Genes; Datasheet1.xlsx-tissues-Genes
Genes (7): GPR15, CTLA4, ENTPD2, AKR1B1, CLDN6, EMB, VWF
